Paper: PMC10125974
Gene lists read by software from the paper's tables and supplementary files (Rummagene). Names were converted to human gene symbols, whatever the organism studied; row order is not kept.

Column: 41598_2023_33729_MOESM1_ESM.xlsx-Table_S10-Supplementary_Table_10_Fold_changes_of_RPKM_values_of_100_genes_compared_with_control
Caption: used to study the epigenetic toxicity against DNA methylation of 135 chemicals (Supplementary Table **S1**)  Supplementary Tables
Genes (100): CDC42 SOX2 GLI3 CD8A CDH2 BTRC CD4 CD3D PSEN1 CCND2 LIFR MYOD1 FZD9 FGF4 PSENEN SOX1 CREBBP FZD7 GATA6 TERT OLIG2 CD8B ACTC1 PPARD DLL1 SDAD1 EP300 IGF1 CCNE1 NOTCH3 CXCL12 ALDH1A1 NOTCH4 HDAC2 FGFR1 ISL1 PAX6 MME SMAD2 ADAR NCSTN PDX1 SMAD4 JUND KAT2A KRT15 DVL1 FOXA2 CTNNA1 COL1A1 BMP1 CTNNB1 CDX2 BMP3 ALDH2 DLL3 SMO DTX2 RB1 BMP2 SP1 NOTCH2 FZD3 FZD6 GDF3 COL2A1 SUFU CDH1 CCNA2 GLI2 TCF7 DHH WNT1 CD44 PSEN2 NFATC1 FZD2 GLI1 FZD5 ABCG2 FGF1 CCND1 NEUROD1 WT1 NUMB PPARG STAT3 FZD8 NANOG AXIN1 IL6ST MYC TBXT APC NCAM1 DNMT3B S100B POU5F1 JAG1 NOTCH1

Column: 41598_2023_33729_MOESM1_ESM.xlsx-Table_S11-Supplementary_Table_11_The_control_ratio_of_DNA_methylation_rate_at_each_CpG_site_around_the_locus_of_these_9_genes
Caption: used to study the epigenetic toxicity against DNA methylation of 135 chemicals (Supplementary Table **S1**)  Supplementary Tables
Genes (9): CCNA2 JUND NOTCH4 CCND2 SMAD4 CREBBP LIFR RB1 JAG1
